Paper: PMC3873889
Source: Rummagene, which extracts columns of genes from supplementary tables. Genes are given as human symbols even where the study used another organism, and not in the table's order.

Column: supp_E13-06-0306v1_mc-E13-06-0306-file002.xls-PDLIM2_Gene_list-Unnamed_9
Caption: Supplemental Materials
Genes (437): ABCC5, ABHD2, ABLIM3, ACACB, ACO1, ADD3, ADGRG1, ADGRG2, ADRB2, AFAP1L1, AGGF1, AHNAK, AIF1L, ALDH6A1, ALX1, AMDHD1, APC, APPL2, ARG2, ASS1, ATG10, ATG7, ATP2B4, AZI2, BAMBI, BCAP29, BCL2A1, BCL2L11, BEAN1, BHLHE40, BIRC3, BMP1, BST1, CACNB3, CALD1, CAMK2D, CARHSP1, CBX5, CCDC80, CCL20, CCL28, CCT5, CCT6B, CD74, CDC25C, CDH1, CDH3, CDKN1C, CERCAM, CETN3, CGGBP1, CHST11, CHST15, CIB2, CITED2, CLCN4, CLDN1, CLIC2, CLINT1, CLIP1, CLU, CNRIP1, COBLL1, COL5A2, CPA4, CRIP1, CRISPLD2, CROT, CSF2, CSGALNACT1, CSNK1A1, CSRP2, CTSF, CXCL1, CXCL10, CXCL3, CXCL8, CYS1, DAB2IP, DCP2, DGAT2, DHFR, DIDO1, DIMT1, DKK3, DLGAP4, DMRT3, DNAJC15, DNAJC19, DNM1, DOCK11, DPF3, DSP, E2F7, ECT2, EDEM2, EFNB3, EIF2S2, EIF5, ELF3, ELOVL2, ELOVL6, ENPP2, EPB41L1, EPB41L4A, EPHA4, ERAP2, ERCC8, ERGIC3, F2RL2, FAABTP, FAH, FAIM, FAM107B, FBLIM1, FBP1, FBXO2, FGD6, FHDC1, FOSL1, FOXC1, FOXO4, FOXRED2, FSTL1, FTH1, FXYD6, G2E3, GABBR2, GEMIN5, GFPT2, GHDC, GHR, GKN2, GLDC, GNG2, GNPDA1, GOSR2, GP1BB, GPRIN2, GPX3, GRK5, GSPT2, GSTM1, GSTM2, GSTM3, HACD4, HAS3, HBEGF, HIBADH, HINT1, HLA-DOB, HNRNPH1, HOXB8, ID1, IFI16, IFI44, IFI6, IFIH1, IFIT1, IFIT2, IFIT3, IFITM3, IGF1R, IGF2BP3, IGFBP3, IGFBPL1, IL15RA, IL7, IMPA2, INSIG1, IRF1, ITGA2B, ITPR1, JADE2, JPH1, KCNQ4, KCTD12, KGD4, KIT, KLF12, KLF4, KLHL5, KNTC1, KRR1, KRT19, KYNU, L3MBTL4, LACTB2, LARP1, LGALS3BP, LIF, LLGL2, LMO7, LONRF2, LRATD2, LRRC34, LXN, LY6E, LYRM7, MAGED4, MAN1A1, MAP1LC3A, MARCKS, MARCKSL1, MBOAT7, MCAM, MCCC2, MECOM, METAP2, METTL1, MGAT4A, MICAL3, MME, MMP24, MOB3B, MPPE1, MPZ, MPZL2, MRC2, MRPL35, MRPS22, MSI2, MYEOV, MYL9, NAAA, NAP1L2, NAV1, NDRG3, NEBL, NEXN, NFS1, NID1, NMB, NOP16, NPR3, NR0B1, NR2F1, NSA2, NT5E, NUDT11, NUP37, NUP98, OAS3, OASL, OBSL1, OTUD1, PABIR3, PACS2, PADI2, PAPSS2, PARD6G, PARVA, PAX6, PBLD, PCDHB6, PCM1, PCSK1N, PDE4D, PDGFA, PDGFD, PDLIM2, PDLIM5, PDSS1, PHC3, PHF20, PHLDA1, PHLDA3, PIGU, PIGX, PIK3R3, PLAU, PLAUR, PLCH1, PLK2, PLRG1, PLSCR1, PMCH, PMEPA1, PNPT1, PPIE, PPM1E, PPP1R14A, PPP1R3C, PRDM6, PRIM1, PRKD1, PRMT6, PROM2, PRPH, PRR16, PRUNE2, PSCA, PTGES, PTGFRN, PTP4A1, PTPRM, PTPRS, QTGAL, RAB15, RAB3IP, RAC2, RAD50, RAP2C, RAPH1, RASA1, RASGEF1A, RBL1, RBM22, RBP7, RC3H2, RDH10, REEP5, RFC3, RHOBTB2, RHOU, RIC8B, RILPL1, RIMKLA, RIMS3, RNASEH2C, RNF128, RNF144A, RNF214, RPS15A, RRAGD, RTN1, RTN2, S100A2, SAR1B, SAT1, SAXO6, SCAND1, SCARA3, SCNN1A, SEC24A, SECTM1, SEPTIN3, SESN3, SGK1, SH3BP5, SH3GL2, SIGMAR1, SIL1, SIPA1L1, SIRT5, SLC10A4, SLC15A4, SLC1A4, SLC22A4, SLC26A2, SLC30A1, SLC30A5, SLC40A1, SLC43A3, SLC44A2, SLC6A16, SLFN11, SLPI, SLU7, SMOC1, SNAPC5, SNRPN, SORT1, SP3, SPECC1, SPINT1, SPOCD1, SREK1IP1, SRGAP1, STC2, STING1, STK32C, STMN3, SUSD3, SV2A, SYNE1, SYT13, SYTL2, TAGLN, TCTA, TFPI, TFPI2, THG1L, TLE3, TM4SF1, TMEM156, TMEM161B, TMEM167A, TNFRSF10D, TNIK, TNIP1, TNNT1, TNS1, TOB1, TP53INP2, TPM1, TPRN, TRA2B, TRERF1, TRIB2, TRIM38, TSPAN18, TTC1, TTC22, TTC9, TUBB2B, TXNRD2, UBE2L6, UBE2N, UBE3B, UBL3, UGCG, UIMC1, ULK2, USH1C, USP18, VANGL2, VEGFC, VSTM2L, WDR1, WDR36, WDR4, WFS1, WNT3, WNT5A, WWC1, WWOX, YIPF5, YLPM1, YPEL3, ZBED2, ZC3H8, ZNF300, ZNF43, ZNF599, ZNF677, ZNF717

Column: supp_E13-06-0306v1_mc-E13-06-0306-file005.xls-TFs_activation_prediction-Unnamed_0
Caption: Supplemental Materials
Genes (27): CDKN2A, CEBPD, FOXL2, FOXO1, FOXO3, GLI1, HMGB1, HNF1A, IRF1, IRF3, IRF5, IRF7, JUN, KLF4, MEOX2, MITF, NR1I3, NR3C1, REL, RELA, RXRA, SMAD4, STAT1, THRA, THRB, TP53, TRIM24
